Source: Rummagene, which extracts columns of genes from supplementary tables. Genes are given as human symbols even where the study used another organism, and not in the table's order.

Genes (9): DLX6, AASS, TUBA1A, SLC1A3, ZNF485, SLC15A1, NKX2-1, DDIT4, SV2A
Column: elife-85542.nxml--Human_ortholog
Caption: to be involved in the suppression of cell proliferation (Figure 2—figure supplement 3A and **Table 1**)  Significantly depleted genes in genome-wide fitness screenZNF485SLC1A3-PAFAH1B1/PtprbDDIT4TUBA1APax9DLX6AASSNKX2-1SV2ASLC15A1

Paper: PMC10118385
